Gene lists read by software from the paper's tables and supplementary files (Rummagene). Names were converted to human gene symbols, whatever the organism studied; row order is not kept.

Genes (113): NRP2 DNAJC19 THY1 PHOX2B POU4F3 SEMA3F CLN5 HCN1 TMEM126A MYO7A TULP1 ARR3 CRABP2 CLN8 OPN5 PDE6B GRK7 GLRB WFS1 RGS9 PDCL CNGA3 EPHB2 LAMC3 RHAG PDE6D GUCY2D VSX2 RCVRN RDH10 CLN6 CRYBA1 RGR EFHD1 GNAT2 RDH8 COL2A1 GUCA1B RGS9BP RRH PCDH15 DMD CNIH2 GJD2 ATP8B1 EPAS1 NR2E1 BBS4 NXNL2 RPGR PLXNA4 KCNA2 PRPH2 TFAP2A SEMA3A RORB ATP8A2 PDE6G CNGB3 GUCA1C GUCY2F CNGB1 CACNA2D4 CRYBB2 SLC1A3 VSX1 PDE6C SIX4 SLITRK6 GNAT1 CACNB2 GUCA1A MYO5A HBEGF REEP6 NYX CRABP1 GRK1 ISL1 NAV2 PDE6H SLC24A2 GNB3 GLRA1 LAMB2 CCDC66 LUM ABCA4 CNGA1 ADGRV1 SALL1 GNB1 GABRR2 GNB5 CHRNB2 NOB1 BHLHE23 OPA1 GJC1 COL11A1 TRPM1 GJA10 RBP4 CACNB4 OPN3 SLC24A1 NRP1 SAG PPT1 GNGT2 RPE65 EYS NTRK2
Column: srep33578-s2.xls-Sheet1-Supplementary_Table_4_Genes_sequences_used_in_this_study_Black_dots_show_available_sequences_and_crosses_show_unavailable_sequences
Caption: Supplementary Dataset 1

Paper: PMC5028738
